Gene lists read by software from the paper's tables and supplementary files (Rummagene). Names were converted to human gene symbols, whatever the organism studied; row order is not kept.

Genes (6): KANK1, ACOX1, LATS2, SIRT3, WLS, NUMB
Column: 41420_2022_Article_948.nxml--Target_gene
Caption: Web of Science, and PsychINFO, to discover the related studies reporting the association between miR-3**1**  Summary of miR-31 in oral squamous cell carcinoma (OSCC)Clinical studyRhoAUnknownFIH, hTERT, and VEGFACOX1SIRT3WLSLATS2KANK1NUMB

Paper: PMC8964740
